Paper: PMC8466748
Gene lists read by software from the paper's tables and supplementary files (Rummagene). Names were converted to human gene symbols, whatever the organism studied; row order is not kept.

Column: 13287_2021_2579_MOESM1_ESM.docx-1-PRIMER_SEQUENCE_5_-3_1
Caption: The obtained tissues were cut into small pieces and shaken with Liberase TL (**1**)  Additional file 1. Supplemental tables
Genes (33): CCL4 IL27 CXCL10 CD86 PTGS2 IL10 MMP9 CCR3 CXCL12 CCR4 CCL3 CXCR3 CCR1 CCL5 CXCL3 CCL8 TNFAIP6 CXCR1 CCR2 CXCR5 MMP12 CXCR4 IL6 CXCR2 CXCR6 IL17A CCR5 CCR6 MMP13 CXCL2 MMP2 IL4 GAPDH
